Paper: PMC3681950
Gene lists read by software from the paper's tables and supplementary files (Rummagene). Names were converted to human gene symbols, whatever the organism studied; row order is not kept.

Column: v1.xml-Table_1-Signal_Transduction
Genes (19): MAPK14 JUN NTRK2 MATR3 FEV NTSR2 AVPR1B MAPK1 MAPK3 NTSR1 FOSL1 FOSL2 PPP1R1B AVPR1A CREB1 CDK5R1 GSK3B ADCY7 PRKCE

Column: v1.xml-Table_1-Serotonin
Genes (8): MAOA MAOB HTR2C HTR3A TPH1 HTR2A TPH2 HTR3B

Column: v1.xml-Table_1-GABA
Genes (17): GABRA6 VEZF1 GABRA3 SLC32A1 GABRB3 GABRB1 GABRD SLC6A7 GAD1 GABRB2 GABRQ GABRE GABRA2 GABRA4 GAD2 GABRG3 GABRG2

Column: v1.xml-Table_1-Dopamine
Genes (10): DRD2 COMT DRD5 SLC18A2 DDC SLC6A3 DRD4 DRD3 TH DRD1
